Gene lists read by software from the paper's tables and supplementary files (Rummagene). Names were converted to human gene symbols, whatever the organism studied; row order is not kept.

Genes (131): ARAF, BID, BRAF, CASP3, CD244, CD247, CD48, CSF2, FAS, FASLG, FCER1G, FCGR3A, FCGR3B, FYN, GRB2, GZMB, HCST, HLA-A, HLA-B, HLA-C, HLA-E, HLA-G, HRAS, ICAM1, ICAM2, IFNA1, IFNA10, IFNA13, IFNA14, IFNA16, IFNA17, IFNA2, IFNA21, IFNA4, IFNA5, IFNA6, IFNA7, IFNA8, IFNAR1, IFNAR2, IFNB1, IFNG, IFNGR1, IFNGR2, IGH, ITGAL, ITGB2, KIR2DL1, KIR2DL2, KIR2DL3, KIR2DL5A, KIR2DS1, KIR2DS2, KIR2DS3, KIR2DS4, KIR2DS5, KIR3DL1, KIR3DL2, KIR3DL3, KLRC1, KLRC2, KLRC3, KLRC4-KLRK1, KLRD1, KLRK1, KRAS, LAT, LCK, LCP2, MAP2K1, MAP2K2, MAPK1, MAPK3, MICA, MICB, NCR1, NCR2, NCR3, NFATC1, NFATC2, NRAS, PAK1, PIK3CA, PIK3CB, PIK3CD, PIK3R1, PIK3R2, PIK3R3, PLCG1, PLCG2, PPP3CA, PPP3CB, PPP3CC, PPP3R1, PPP3R2, PRF1, PRKCA, PRKCB, PRKCG, PTK2B, PTPN11, PTPN6, RAC1, RAC2, RAC3, RAET1E, RAET1G, RAET1L, RAF1, SH2D1A, SH2D1B, SH3BP2, SHC1, SHC2, SHC3, SHC4, SOS1, SOS2, SYK, TNF, TNFRSF10A, TNFRSF10B, TNFSF10, TYROBP, ULBP1, ULBP2, ULBP3, VAV1, VAV2, VAV3, ZAP70
Column: Table1.XLS-Sheet1-Natural_killer_cell_mediated_cytotoxicity

Genes (78): B2M, CALR, CANX, CD4, CD74, CD8A, CD8B, CD8B2, CIITA, CREB1, CTSB, CTSL, CTSS, HLA-A, HLA-B, HLA-C, HLA-DMA, HLA-DMB, HLA-DOA, HLA-DOB, HLA-DPA1, HLA-DPB1, HLA-DQA1, HLA-DQA2, HLA-DQB1, HLA-DRA, HLA-DRB1, HLA-DRB3, HLA-DRB4, HLA-DRB5, HLA-E, HLA-F, HLA-G, HSP90AA1, HSP90AB1, HSPA1A, HSPA1B, HSPA1L, HSPA2, HSPA4, HSPA5, HSPA6, HSPA8, IFI30, IFNG, KIR2DL1, KIR2DL2, KIR2DL3, KIR2DL4, KIR2DL5A, KIR2DS1, KIR2DS2, KIR2DS3, KIR2DS4, KIR2DS5, KIR3DL1, KIR3DL2, KIR3DL3, KLRC1, KLRC2, KLRC3, KLRC4, KLRD1, LGMN, NFYA, NFYB, NFYC, PDIA3, PSME1, PSME2, PSME3, RFX5, RFXANK, RFXAP, TAP1, TAP2, TAPBP, TNF
Column: Table1.XLS-Sheet1-Antigen_processing_and_presentation

Genes (104): AKT1, AKT2, AKT3, BCL10, BUB1B-PAK6, CARD11, CBLB, CD247, CD28, CD3D, CD3E, CD3G, CD4, CD40LG, CD8A, CD8B, CD8B2, CDC42, CDK4, CHUK, CSF2, CTLA4, DLG1, FOS, FYN, GRAP2, GRB2, GSK3B, HRAS, ICOS, IFNG, IKBKB, IKBKG, IL10, IL2, IL4, IL5, ITK, JUN, KRAS, LAT, LCK, LCP2, MALT1, MAP2K1, MAP2K2, MAP2K7, MAP3K14, MAP3K7, MAP3K8, MAPK1, MAPK10, MAPK11, MAPK12, MAPK13, MAPK14, MAPK3, MAPK8, MAPK9, NCK1, NCK2, NFATC1, NFATC2, NFATC3, NFKB1, NFKBIA, NFKBIB, NFKBIE, NRAS, PAK1, PAK2, PAK3, PAK4, PAK5, PAK6, PDCD1, PDPK1, PIK3CA, PIK3CB, PIK3CD, PIK3R1, PIK3R2, PIK3R3, PLCG1, PPP3CA, PPP3CB, PPP3CC, PPP3R1, PPP3R2, PRKCQ, PTPN6, PTPRC, RAF1, RASGRP1, RELA, RHOA, SOS1, SOS2, TEC, TNF, VAV1, VAV2, VAV3, ZAP70
Column: Table1.XLS-Sheet1-T_cell_receptor_signaling

Genes (82): AKT1, AKT2, AKT3, BCL10, BLNK, BTK, CARD11, CD19, CD22, CD72, CD79A, CD79B, CD81, CHUK, CR2, DAPP1, FCGR2B, FOS, GRB2, GSK3B, HRAS, IFITM1, IGH, IKBKB, IKBKG, INPP5D, INPPL1, JUN, KRAS, LILRA1, LILRA2, LILRA3, LILRA4, LILRA5, LILRA6, LILRB1, LILRB2, LILRB3, LILRB4, LILRB5, LOC102725035, LYN, MALT1, MAP2K1, MAP2K2, MAPK1, MAPK3, NFATC1, NFATC2, NFATC3, NFKB1, NFKBIA, NFKBIB, NFKBIE, NRAS, PIK3AP1, PIK3CA, PIK3CB, PIK3CD, PIK3R1, PIK3R2, PIK3R3, PLCG2, PPP3CA, PPP3CB, PPP3CC, PPP3R1, PPP3R2, PRKCB, PTPN6, RAC1, RAC2, RAC3, RAF1, RASGRP3, RELA, SOS1, SOS2, SYK, VAV1, VAV2, VAV3
Column: Table1.XLS-Sheet1-B_cell_receptor_signaling

Genes (124): ABL1, ANAPC1, ANAPC10, ANAPC11, ANAPC13, ANAPC2, ANAPC4, ANAPC5, ANAPC7, ATM, ATR, BUB1, BUB1B, BUB3, CCNA1, CCNA2, CCNB1, CCNB2, CCNB3, CCND1, CCND2, CCND3, CCNE1, CCNE2, CCNH, CDC14A, CDC14B, CDC16, CDC20, CDC23, CDC25A, CDC25B, CDC25C, CDC26, CDC27, CDC45, CDC6, CDC7, CDK1, CDK2, CDK4, CDK6, CDK7, CDKN1A, CDKN1B, CDKN1C, CDKN2A, CDKN2B, CDKN2C, CDKN2D, CHEK1, CHEK2, CREBBP, CUL1, DBF4, E2F1, E2F2, E2F3, E2F4, E2F5, EP300, ESPL1, FZR1, GADD45A, GADD45B, GADD45G, GSK3B, HDAC1, HDAC2, MAD1L1, MAD2L1, MAD2L2, MCM2, MCM3, MCM4, MCM5, MCM6, MCM7, MDM2, MYC, ORC1, ORC2, ORC3, ORC4, ORC5, ORC6, PCNA, PKMYT1, PLK1, PRKDC, PTTG1, PTTG2, RAD21, RB1, RBL1, RBL2, RBX1, SFN, SKP1, SKP2, SMAD2, SMAD3, SMAD4, SMC1A, SMC1B, SMC3, STAG1, STAG2, TFDP1, TFDP2, TGFB1, TGFB2, TGFB3, TP53, TTK, WEE1, WEE2, YWHAB, YWHAE, YWHAG, YWHAH, YWHAQ, YWHAZ, ZBTB17
Column: Table1.XLS-Sheet1-Cell_cycle

Genes (23): EXO1, LIG1, MLH1, MLH3, MSH2, MSH3, MSH6, PCNA, PMS2, POLD1, POLD2, POLD3, POLD4, RFC1, RFC2, RFC3, RFC4, RFC5, RPA1, RPA2, RPA3, RPA4, SSBP1
Column: Table1.XLS-Sheet1-Mismatch_repair

Genes (41): ABRAXAS1, ATM, BABAM1, BABAM2, BARD1, BLM, BRCA1, BRCA2, BRCC3, BRIP1, EME1, MRE11, MUS81, NBN, PALB2, POLD1, POLD2, POLD3, POLD4, RAD50, RAD51, RAD51B, RAD51C, RAD51D, RAD52, RAD54B, RAD54L, RBBP8, RPA1, RPA2, RPA3, RPA4, SEM1, SSBP1, SYCP3, TOP3A, TOP3B, TOPBP1, UIMC1, XRCC2, XRCC3
Column: Table1.XLS-Sheet1-Homologous_recombination

Genes (95): ACVR1, ACVR1B, ACVR1C, ACVR2A, ACVR2B, AMH, AMHR2, BAMBI, BMP2, BMP4, BMP5, BMP6, BMP7, BMP8A, BMP8B, BMPR1A, BMPR1B, BMPR2, CDKN2B, CHRD, CREBBP, CUL1, DCN, E2F4, E2F5, EP300, FBN1, FMOD, FST, GDF5, GDF6, GDF7, GREM1, GREM2, HAMP, HJV, ID1, ID2, ID3, ID4, IFNG, IGSF1, INHBA, INHBB, INHBC, INHBE, LEFTY1, LEFTY2, LTBP1, MAPK1, MAPK3, MICOS10-NBL1, MYC, NBL1, NEO1, NODAL, NOG, PITX2, PPP2CA, PPP2CB, PPP2R1A, PPP2R1B, RBL1, RBX1, RGMA, RGMB, RHOA, ROCK1, RPS6KB1, RPS6KB2, SKP1, SMAD1, SMAD2, SMAD3, SMAD4, SMAD5, SMAD6, SMAD7, SMAD9, SMURF1, SMURF2, SP1, TFDP1, TGFB1, TGFB2, TGFB3, TGFBR1, TGFBR2, TGIF1, TGIF2, THBS1, THSD4, TNF, ZFYVE16, ZFYVE9
Column: Table1.XLS-Sheet1-TGF_beta_signaling_pathway

Genes (56): BMP2, BMP4, BMP5, BMP6, BMP7, BMP8A, BMP8B, BTRC, CSNK1A1, CSNK1A1L, CSNK1D, CSNK1E, CSNK1G1, CSNK1G2, CSNK1G3, DHH, FBXW11, GAS1, GLI1, GLI2, GLI3, GSK3B, HHIP, IHH, LRP2, PRKACA, PRKACB, PRKACG, PRKX, PTCH1, PTCH2, RAB23, SHH, SMO, STK36, SUFU, WNT1, WNT10A, WNT10B, WNT11, WNT16, WNT2, WNT2B, WNT3, WNT3A, WNT4, WNT5A, WNT5B, WNT6, WNT7A, WNT7B, WNT8A, WNT8B, WNT9A, WNT9B, ZIC2
Column: Table1.XLS-Sheet1-Hedgehog_signaling_pathway

Genes (354): AKT1, AKT2, AKT3, ANGPT1, ANGPT2, ANGPT4, AREG, ATF2, ATF4, ATF6B, BAD, BCL2, BCL2L1, BCL2L11, BDNF, BRCA1, C8orf44-SGK3, CASP9, CCND1, CCND2, CCND3, CCNE1, CCNE2, CD19, CDC37, CDK2, CDK4, CDK6, CDKN1A, CDKN1B, CHAD, CHRM1, CHRM2, CHUK, COL1A1, COL1A2, COL2A1, COL4A1, COL4A2, COL4A3, COL4A4, COL4A5, COL4A6, COL6A1, COL6A2, COL6A3, COL6A5, COL6A6, COL9A1, COL9A2, COL9A3, COMP, CREB1, CREB3, CREB3L1, CREB3L2, CREB3L3, CREB3L4, CREB5, CRTC2, CSF1, CSF1R, CSF3, CSF3R, CSH1, CSH2, DDIT4, EFNA1, EFNA2, EFNA3, EFNA4, EFNA5, EGF, EGFR, EIF4B, EIF4E, EIF4E1B, EIF4E2, EIF4EBP1, EPHA2, EPO, EPOR, ERBB2, ERBB3, ERBB4, EREG, F2R, FASLG, FGF1, FGF10, FGF16, FGF17, FGF18, FGF19, FGF2, FGF20, FGF21, FGF22, FGF23, FGF3, FGF4, FGF5, FGF6, FGF7, FGF8, FGF9, FGFR1, FGFR2, FGFR3, FGFR4, FLT1, FLT3, FLT3LG, FLT4, FN1, FOXO3, G6PC1, G6PC2, G6PC3, GH1, GH2, GHR, GNB1, GNB2, GNB3, GNB4, GNB5, GNG10, GNG11, GNG12, GNG13, GNG2, GNG3, GNG4, GNG5, GNG7, GNG8, GNGT1, GNGT2, GRB2, GSK3B, GYS1, GYS2, HGF, HRAS, HSP90AA1, HSP90AB1, HSP90B1, IBSP, IFNA1, IFNA10, IFNA13, IFNA14, IFNA16, IFNA17, IFNA2, IFNA21, IFNA4, IFNA5, IFNA6, IFNA7, IFNA8, IFNAR1, IFNAR2, IFNB1, IGF1, IGF1R, IGF2, IGH, IKBKB, IKBKG, IL2, IL2RA, IL2RB, IL2RG, IL3, IL3RA, IL4, IL4R, IL6, IL6R, IL7, IL7R, INS, INSR, IRS1, ITGA1, ITGA10, ITGA11, ITGA2, ITGA2B, ITGA3, ITGA4, ITGA5, ITGA6, ITGA7, ITGA8, ITGA9, ITGAV, ITGB1, ITGB3, ITGB4, ITGB5, ITGB6, ITGB7, ITGB8, JAK1, JAK2, JAK3, KDR, KIT, KITLG, KRAS, LAMA1, LAMA2, LAMA3, LAMA4, LAMA5, LAMB1, LAMB2, LAMB3, LAMB4, LAMC1, LAMC2, LAMC3, LPAR1, LPAR2, LPAR3, LPAR4, LPAR5, LPAR6, MAGI1, MAGI2, MAP2K1, MAP2K2, MAPK1, MAPK3, MCL1, MDM2, MET, MLST8, MTCP1, MTOR, MYB, MYC, NFKB1, NGF, NGFR, NOS3, NR4A1, NRAS, NTF3, NTF4, NTRK1, NTRK2, OSM, OSMR, PCK1, PCK2, PDGFA, PDGFB, PDGFC, PDGFD, PDGFRA, PDGFRB, PDPK1, PGF, PHLPP1, PHLPP2, PIK3AP1, PIK3CA, PIK3CB, PIK3CD, PIK3CG, PIK3R1, PIK3R2, PIK3R3, PIK3R5, PIK3R6, PKN1, PKN2, PKN3, PPP2CA, PPP2CB, PPP2R1A, PPP2R1B, PPP2R2A, PPP2R2B, PPP2R2C, PPP2R2D, PPP2R3A, PPP2R3B, PPP2R3C, PPP2R5A, PPP2R5B, PPP2R5C, PPP2R5D, PPP2R5E, PRKAA1, PRKAA2, PRKCA, PRL, PRLR, PTEN, PTK2, RAC1, RAF1, RBL2, RELA, RELN, RHEB, RPS6, RPS6KB1, RPS6KB2, RPTOR, RXRA, SGK1, SGK2, SGK3, SOS1, SOS2, SPP1, STK11, SYK, TCL1A, TCL1B, TEK, TGFA, THBS1, THBS2, THBS3, THBS4, THEM4, TLR2, TLR4, TNC, TNN, TNR, TNXB, TP53, TSC1, TSC2, VEGFA, VEGFB, VEGFC, VEGFD, VTN, VWF, YWHAB, YWHAE, YWHAG, YWHAH, YWHAQ, YWHAZ
Column: Table1.XLS-Sheet1-PI3K_Akt_signaling_pathway

Genes (166): AKT1, AKT2, AKT3, AOX1, BCL2, BCL2L1, CCND1, CCND2, CCND3, CDKN1A, CISH, CLCF1, CNTF, CNTFR, CREBBP, CRLF2, CSF2, CSF2RA, CSF2RB, CSF3, CSF3R, CSH1, CSH2, CTF1, EGF, EGFR, EP300, EPO, EPOR, FHL1, GFAP, GH1, GH2, GHR, GRB2, HRAS, IFNA1, IFNA10, IFNA13, IFNA14, IFNA16, IFNA17, IFNA2, IFNA21, IFNA4, IFNA5, IFNA6, IFNA7, IFNA8, IFNAR1, IFNAR2, IFNB1, IFNE, IFNG, IFNGR1, IFNGR2, IFNK, IFNL1, IFNL2, IFNL3, IFNLR1, IFNW1, IL10, IL10RA, IL10RB, IL11, IL11RA, IL12A, IL12B, IL12RB1, IL12RB2, IL13, IL13RA1, IL13RA2, IL15, IL15RA, IL19, IL2, IL20, IL20RA, IL20RB, IL21, IL21R, IL22, IL22RA1, IL22RA2, IL23A, IL23R, IL24, IL26, IL27, IL27RA, IL2RA, IL2RB, IL2RG, IL3, IL31, IL31RA, IL3RA, IL4, IL4R, IL5, IL5RA, IL6, IL6R, IL6ST, IL7, IL7R, IL9, IL9R, IRF9, JAK1, JAK2, JAK3, LEP, LEPR, LIF, LIFR, MCL1, MPL, MTOR, MYC, OSM, OSMR, PDGFA, PDGFB, PDGFRA, PDGFRB, PIAS1, PIAS2, PIAS3, PIAS4, PIK3CA, PIK3CB, PIK3CD, PIK3R1, PIK3R2, PIK3R3, PIM1, PRL, PRLR, PTPN11, PTPN2, PTPN6, RAF1, SOCS1, SOCS2, SOCS3, SOCS4, SOCS5, SOCS6, SOCS7, SOS1, SOS2, STAM, STAM2, STAT1, STAT2, STAT3, STAT4, STAT5A, STAT5B, STAT6, THPO, TSLP, TYK2
Column: Table1.XLS-Sheet1-JAK_STAT_signaling_pathway

Genes (155): AKT1, AKT1S1, AKT2, AKT3, ATP6V1A, ATP6V1B1, ATP6V1B2, ATP6V1C1, ATP6V1C2, ATP6V1D, ATP6V1E1, ATP6V1E2, ATP6V1F, ATP6V1G1, ATP6V1G2, ATP6V1G3, ATP6V1H, BRAF, CAB39, CAB39L, CASTOR1, CASTOR2, CHUK, CLIP1, DDIT4, DEPDC5, DEPTOR, DVL1, DVL2, DVL3, EIF4B, EIF4E, EIF4E1B, EIF4E2, EIF4EBP1, FLCN, FNIP1, FNIP2, FZD1, FZD10, FZD2, FZD3, FZD4, FZD5, FZD6, FZD7, FZD8, FZD9, GRB10, GRB2, GSK3B, HRAS, IGF1, IGF1R, IKBKB, INS, INSR, IRS1, KRAS, LAMTOR1, LAMTOR2, LAMTOR3, LAMTOR4, LAMTOR5, LPIN1, LPIN2, LPIN3, LRP5, LRP6, MAP2K1, MAP2K2, MAPK1, MAPK3, MAPKAP1, MIOS, MLST8, MTOR, NPRL2, NPRL3, NRAS, PDPK1, PIK3CA, PIK3CB, PIK3CD, PIK3R1, PIK3R2, PIK3R3, PRKAA1, PRKAA2, PRKCA, PRKCB, PRKCG, PRR5, PRR5L, PTEN, RAF1, RHEB, RHOA, RICTOR, RNF152, RPS6, RPS6KA1, RPS6KA2, RPS6KA3, RPS6KA6, RPS6KB1, RPS6KB2, RPTOR, RRAGA, RRAGB, RRAGC, RRAGD, SEC13, SEH1L, SESN2, SGK1, SKP2, SLC38A9, SLC3A2, SLC7A5, SOS1, SOS2, STK11, STRADA, STRADB, TBC1D7, TELO2, TNF, TNFRSF1A, TSC1, TSC2, TTI1, ULK1, ULK2, WDR24, WDR59, WNT1, WNT10A, WNT10B, WNT11, WNT16, WNT2, WNT2B, WNT3, WNT3A, WNT4, WNT5A, WNT5B, WNT6, WNT7A, WNT7B, WNT8A, WNT8B, WNT9A, WNT9B
Column: Table1.XLS-Sheet1-mTOR_signaling_pathway

Genes (62): ACSS1, ACSS2, ADH1A, ADH1B, ADH1C, ADH4, ADH5, ADH6, ADH7, AKR1A1, ALDH1A3, ALDH1B1, ALDH2, ALDH3A1, ALDH3A2, ALDH3B1, ALDH3B2, ALDH7A1, ALDH9A1, ALDOA, ALDOB, ALDOC, BPGM, DLAT, DLD, ENO1, ENO2, ENO3, FBP1, FBP2, G6PC1, G6PC2, GALM, GAPDH, GCK, GPI, HK1, HK2, HK3, LDHA, LDHAL6A, LDHAL6B, LDHB, LDHC, PCK1, PCK2, PDHA1, PDHA2, PDHB, PFKL, PFKM, PFKP, PGAM1, PGAM2, PGAM4, PGK1, PGK2, PGM1, PGM2, PKLR, PKM, TPI1
Column: Table1.XLS-Sheet1-Glycolysis_Gluconeogenesis

Genes (150): APC, APC2, AXIN1, AXIN2, BTRC, CACYBP, CAMK2A, CAMK2B, CAMK2D, CAMK2G, CCND1, CCND2, CCND3, CER1, CHD8, CHP1, CHP2, CREBBP, CSNK1A1, CSNK1A1L, CSNK1E, CSNK2A1, CSNK2A2, CSNK2B, CTBP1, CTBP2, CTNNB1, CTNNBIP1, CUL1, CXXC4, DAAM1, DAAM2, DKK1, DKK2, DKK4, DVL1, DVL2, DVL3, EP300, FBXW11, FOSL1, FRAT1, FRAT2, FZD1, FZD10, FZD2, FZD3, FZD4, FZD5, FZD6, FZD7, FZD8, FZD9, GSK3B, JUN, LEF1, LRP5, LRP6, MAP3K7, MAPK10, MAPK8, MAPK9, MMP7, MYC, NFAT5, NFATC1, NFATC2, NFATC3, NFATC4, NKD1, NKD2, NLK, PLCB1, PLCB2, PLCB3, PLCB4, PORCN, PPARD, PPP2CA, PPP2CB, PPP2R1A, PPP2R1B, PPP2R5A, PPP2R5B, PPP2R5C, PPP2R5D, PPP2R5E, PPP3CA, PPP3CB, PPP3CC, PPP3R1, PPP3R2, PRICKLE1, PRICKLE2, PRKACA, PRKACB, PRKACG, PRKCA, PRKCB, PRKCG, PRKX, PSEN1, RAC1, RAC2, RAC3, RBX1, RHOA, ROCK1, ROCK2, RUVBL1, SENP2, SFRP1, SFRP2, SFRP4, SFRP5, SIAH1, SKP1, SMAD2, SMAD3, SMAD4, SOX17, TBL1X, TBL1XR1, TBL1Y, TCF7, TCF7L1, TCF7L2, TP53, VANGL1, VANGL2, WIF1, WNT1, WNT10A, WNT10B, WNT11, WNT16, WNT2, WNT2B, WNT3, WNT3A, WNT4, WNT5A, WNT5B, WNT6, WNT7A, WNT7B, WNT8A, WNT8B, WNT9A, WNT9B
Column: Table1.XLS-Sheet1-Wnt_signaling_pathway

Genes (107): ACTRT3, ADH5, ALX1, APLP1, ARMC9, ARMCX2, ASCC3, ATP11C, BBS9, BCKDHB, BMPR1A, BOD1, C14orf119, CCL26, CDC123, CDH6, CENPH, CENPI, CPSF3, DACT1, DCUN1D5, DDX1, DHX15, DIAPH3, DIMT1, DLGAP5, DNMT3B, DPH3, DTD1, EIF2AK4, EIF2B3, ERCC2, FANCB, FGF2, FST, FZD2, GBE1, GDF3, GNL2, GPR176, GPX8, HAS2, HAT1, HAUS1, HAUS6, HDAC2, HDX, HESX1, HMGA2, HTR7, IARS1, ICMT, IGF2BP1, INHBE, IPO5, KIF20A, KIF7, LIN28B, MED20, MIS18A, MMADHC, MRPL3, MSH6, MTHFD1L, MTHFD2, MTREX, MYCN, NMNAT2, NREP, ORC1, OSTC, PAICS, PDHB, PFAS, PLAA, PLRG1, RAB3B, RAD1, RARS1, RARS2, RIOK2, ROR1, RPF2, RRAS2, RTRAF, SAMM50, SEC11A, SIRAL1, SLC24A1, SLC25A3, SNRPD3, SNX8, SOHLH2, TBC1D16, TBCE, TET1, TEX10, TM2D2, TRIM24, TRNT1, TRPC4, UBE2K, UGGT2, UTP6, XPOT, XRCC5, XXYLT1
Column: Table1.XLS-Sheet1-Stemness_gene_sets

Genes (7): CCNB1, CDC20, CDK1, CDKN3, MAD2L1, PRC1, RRM2
Column: Table1.XLS-Sheet1-Proliferation_gene_sets

Genes (24): ADAR, ADGRG1, ARHGEF5, ARMCX1, ARMCX5-GPRASP2, BAP1, CCN3, CRISPLD1, EMCN, EXT1, FOXA3, FSTL1, GATA2, GLIS2, GPRASP2, MYCT1, NLE1, OCIAD1, OCIAD2, SEPTIN4, SOX4, TCIRG1, UBAP2L, ZNF251
Column: Table1.XLS-Sheet1-Homeostasis_gene_sets

Genes (9): BCL11B, CCR2, EXT1, GAS6, GPLD1, JAM2, JAM3, KIT, PTPRC
Column: Table1.XLS-Sheet1-Migration_gene_sets

Genes (46): AREG, BLNK, CD4, CD74, CIITA, COL2A1, COL6A1, CREB5, CTSL, CTSS, EREG, FBP1, FCER1G, FCGR2B, FCGR3A, FCGR3B, HK3, HSPA6, IFI30, IGF1R, IL10, IL10RA, IL12RB1, IL13RA1, ITGA7, ITGB2, ITGB3, LEP, LILRA1, LILRA2, LILRA4, LILRA5, LILRA6, LILRB1, LILRB2, LILRB3, LILRB4, LILRB5, NOG, PRLR, PTK2, SGK1, THBS1, TLR2, TLR4, TNFSF10
Column: Table3.CSV--name; Table3.CSV--shared_name

Genes (330): ABL1, ABRAXAS1, ADH4, ADH6, AKT2, ALDH3A2, ALDH3B1, ALDH7A1, ALDOB, AMH, ANAPC7, AREG, ATF4, ATP6V1A, ATP6V1B2, ATP6V1C2, ATP6V1E1, ATP6V1F, ATP6V1G2, BABAM2, BAMBI, BCL2, BCL2L1, BCL2L11, BID, BLNK, BMP4, BTRC, CAB39, CALR, CAMK2A, CAMK2D, CAMK2G, CANX, CASP3, CASTOR1, CASTOR2, CCND2, CCND3, CD4, CD48, CD74, CD79B, CDC14B, CDC25B, CDK2, CDK4, CDK6, CDKN1C, CDKN2B, CHP1, CHUK, CIITA, CLIP1, COL2A1, COL4A6, COL6A1, COL9A2, CREB3L2, CREB3L4, CREB5, CSF1R, CSF2RA, CSF3R, CSNK1E, CSNK1G1, CSNK2A1, CTF1, CTLA4, CTNNBIP1, CTSB, CTSL, CTSS, DAPP1, DEPDC5, DHH, DKK2, DLG1, DVL2, E2F2, EFNA1, EFNA3, EIF4E2, ENO1, ERBB2, EREG, FBP1, FCER1G, FCGR2B, FCGR3A, FCGR3B, FGF17, FGFR1, FGFR3, FN1, FNIP1, FNIP2, FOS, FRAT1, FRAT2, FST, FZD7, GALM, GDF6, GNB2, GNB3, GNG10, GNG7, GNGT2, GRB10, GRB2, HDAC1, HGF, HHIP, HK1, HK3, HSPA4, HSPA6, IFI30, IFNA21, IFNAR1, IFNGR1, IFNGR2, IFNK, IFNLR1, IFNW1, IGF1R, IL10, IL10RA, IL10RB, IL11RA, IL12RB1, IL13RA1, IL15, IL15RA, IL21R, IL22RA2, IL27, IL27RA, IL2RA, IL31RA, IL4R, IL6ST, INHBC, IRF9, ITGA3, ITGA5, ITGA7, ITGAL, ITGB2, ITGB3, ITGB4, ITGB6, ITGB7, ITK, JAK2, KIR2DL1, KIR2DL4, KIR3DL1, KIT, KITLG, KLRC1, LAMC1, LAMC3, LAMTOR2, LCP2, LEP, LILRA1, LILRA2, LILRA3, LILRA4, LILRA5, LILRA6, LILRB1, LILRB2, LILRB3, LILRB4, LILRB5, LPAR1, LPAR2, LPAR4, LPAR5, LRP5, LYN, MAGI2, MALT1, MAP2K1, MAP3K14, MAPK1, MAPK11, MAPK12, MAPKAP1, MCL1, MICB, MIOS, MLH1, MMP7, MPL, MSH2, MTOR, MYB, NBL1, NFAT5, NFATC2, NFKB1, NFKBIA, NFYA, NFYB, NKD1, NOG, NOS3, NR4A1, ORC2, ORC4, OSM, PAK1, PAK4, PDGFA, PDHA1, PDIA3, PGAM1, PGAM4, PGK1, PIAS2, PIAS3, PIK3AP1, PIK3CD, PIK3CG, PIK3R5, PKM, PLCB2, POLD3, POLD4, PPARD, PPP2CA, PPP2CB, PPP2R2D, PPP2R3A, PPP2R3B, PPP2R3C, PPP2R5A, PPP2R5B, PPP2R5C, PRKACA, PRKCB, PRLR, PSME1, PSME2, PSME3, PTCH1, PTK2, PTPN2, PTPN6, PTPRC, PTTG2, RAC2, RAC3, RAD51C, RAD52, RAET1G, RAF1, RB1, RFC2, RFXAP, RHOA, RPA2, RPS6KA1, RPS6KA2, RPTOR, RRAGD, RXRA, SEH1L, SFRP4, SGK1, SGK2, SH2D1B, SH3BP2, SHC3, SHC4, SHH, SIAH1, SLC7A5, SMAD4, SMAD9, SMC1A, SMO, SMURF2, SOCS5, SOCS7, STAM, STAT2, STAT5B, STAT6, STK36, SYK, TAP2, TEC, TFDP2, TGFA, TGFB1, TGFB3, TGIF1, TGIF2, THBS1, THBS3, TLR2, TLR4, TNFRSF10B, TNFSF10, TOP3A, TPI1, TSC1, TTI1, TYK2, TYROBP, ULK1, ULK2, VANGL1, VANGL2, VAV1, VAV2, VEGFB, WDR59, WNT11, WNT3, WNT9A, YWHAB, YWHAH, YWHAQ, ZFYVE9
Column: Table2.CSV--Gene

Paper: PMC11968745
